Paper: PMC5291777 (part 1 of 2)
Source: Rummagene, which extracts columns of genes from supplementary tables. Genes are given as human symbols even where the study used another organism, and not in the table's order.

Column: 13238_2016_342_MOESM5_ESM.xlsx-Sheet1-Genes
Caption: Supplementary material 5 (XLSX 66 kb)
Genes (391): ACADVL, ACTA1, ACTA2, ACTB, ACTC1, ACTG1, ACTG2, ACTN1, ACTN2, ACTN4, ACTR2, ADH5, AHNAK, AIF1, AK2, ALB, ALDH2, ALDOA, ALDOC, ANXA1, ANXA11, ANXA2, ANXA4, ANXA5, ANXA6, ARHGDIA, ARHGDIB, ARPC2, ATIC, ATL3, ATP1A1, ATP1A3, ATP2A2, ATP2A3, ATP5F1A, ATP5F1B, ATP5PD, ATP6V1B2, B2M, BASP1, BLVRB, C1QBP, CALM1, CALR, CANX, CAP1, CAPG, CAPN1, CAPN2, CAPNS1, CAPZA1, CAPZA2, CAPZB, CAT, CCT2, CCT3, CCT5, CD14, CD36, CD47, CDC42, CES1, CFL1, CFL2, CKAP4, CLIC1, CLTC, CLU, CNDP2, COMT, CORO1A, CORO1C, COTL1, CS, CSTB, CTSB, CTSD, CTSS, CTSZ, CYB5R3, CYRIB, DDOST, DDX5, DECR1, DES, DIAPH1, DNM1L, DPYSL2, ECHS1, EEF1A1, EEF1A2, EEF2, EFHD1, EHD3, EIF4A1, EIF4A3, EIF4H, EIF6, ENO1, ENO2, ENO3, EPX, ERO1A, ERP29, ESD, ETFA, ETHE1, EZR, F13A1, FABP5, FBP1, FERMT3, FGA, FGB, FGG, FLII, FLNA, FLNB, FUS, G6PD, GAPDH, GDI1, GDI2, GLUD1, GLUD2, GNAI1, GNAI2, GNAI3, GNAO1, GNAQ, GNAS, GNB1, GPD2, GPI, GPX1, GRN, GSN, GSTK1, GSTP1, H1-2, H1-4, H2AX, H2AZ1, H2BC12, H2BC14, H3-3B, H3-4, H4C8, HADHA, HADHB, HBA1, HBB, HBD, HK1, HK3, HLA-A, HLA-B, HLA-C, HLA-DRB5, HMGB1, HMGB2, HNRNPA1, HNRNPA2B1, HNRNPAB, HNRNPH1, HNRNPK, HNRNPL, HNRNPR, HSD17B10, HSD17B4, HSP90AA1, HSP90AB1, HSP90B1, HSPA1A, HSPA1L, HSPA2, HSPA4, HSPA5, HSPA6, HSPA8, HSPA9, HSPD1, HSPE1, IDH1, IDH2, IFI30, IGBP1, ILF2, ILK, IMMT, INA, IQGAP1, ITGA2B, ITGAM, ITGB1, ITGB2, ITGB3, KPNB1, KRT1, KRT10, KRT14, KRT15, KRT16, KRT2, KRT7, KRT8, KRT9, LASP1, LBR, LCP1, LDHA, LDHB, LDHC, LGALS1, LGALS3, LMNB1, LMNB2, LSP1, LTA4H, LYN, LYZ, MACROH2A1, MAPRE1, MARCKS, MDH1, MDH2, MNDA, MPO, MSN, MVP, MYH10, MYH11, MYH14, MYH9, MYL6B, MYL9, MYO1E, MYO1F, NAGK, NAP1L1, NCF1, NCF2, NEFH, NEFL, NEFM, NME1, NME2, NNT, NPC2, NPM1, NUCLEOLIN, P4HB, PABPC1, PARK7, PCMT1, PCNA, PDCD6IP, PDIA3, PDXK, PEBP1, PECAM1, PFN1, PGAM1, PGAM2, PGD, PGK1, PGLS, PGM1, PHB1, PLEK, PLS1, PLS3, PPIA, PPIB, PPP1CC, PPP2R1A, PRDX1, PRDX3, PRDX4, PRDX5, PRDX6, PRKAR1A, PRKCB, PRKCSH, PROS1, PRPH, PRTN3, PSAP, PSMA4, PSMA5, PSMA6, PSMB1, PSMB4, PSMC3, PSTPIP1, PTGES3, PTMA, PTPN6, PTPRC, PTPRJ, PYCARD, PYGB, RAB11A, RAB11B, RAB1B, RAB27B, RAB2A, RAB7A, RAB8A, RAB8B, RAC1, RAC2, RACK1, RAN, RDX, RHOA, RHOC, RNASE3, RNPEP, RPN2, RPSA, RSU1, RTN4, S100A6, S100A8, S100A9, SAMHD1, SERPINA1, SERPINB10, SERPINB8, SFN, SFPQ, SLC25A3, SLC2A3, SND1, SOD2, STAT1, STIP1, STXBP2, SURF4, SYNCRIP, TAF15, TAGLN2, TALDO1, TAP1, TBXAS1, THBS1, TIMP1, TKT, TLN1, TMPO, TMSB4X, TMT1A, TPI1, TPM1, TPM2, TPM3, TPM4, TPP1, TSPO, TUBA1A, TUBA1B, TUBA1C, TUBA8, TUBB, TUBB1, TUBB2A, TUBB2B, TUBB3, TUFM, TXN, TYMP, UBA1, UBB, UBE2N, UNC13D, UQCRC2, VCL, VCP, VDAC1, VDAC2, VIM, WDR1, XRCC5, XRCC6, YES1, YWHAB, YWHAE, YWHAH, YWHAQ, YWHAZ

Column: 13238_2016_342_MOESM2_ESM.xlsx-Sheet1-Genes
Caption: Supplementary material 2 (XLSX 14 kb)
Genes (537): ACADVL, ACTA1, ACTA2, ACTB, ACTBL2, ACTC1, ACTG1, ACTG2, ACTN1, ACTN2, ACTN3, ACTN4, ACTR2, ACTR3, ADH5, AHNAK, AIF1, AK2, AKR7A2, ALB, ALDH2, ALDOA, ALDOC, ANP32A, ANP32B, ANXA1, ANXA11, ANXA2, ANXA4, ANXA5, ANXA6, ARF1, ARF3, ARF4, ARF5, ARHGDIA, ARHGDIB, ARPC1B, ARPC2, ARPC3, ARPC5, ATIC, ATL3, ATP1A1, ATP1A3, ATP1B3, ATP2A2, ATP2A3, ATP5F1A, ATP5F1B, ATP5PD, ATP6V0D1, ATP6V1A, ATP6V1B2, AZU1, B2M, BASP1, BIN2, BLVRB, C1QBP, CALM1, CALR, CANX, CAP1, CAPG, CAPN1, CAPN2, CAPNS1, CAPZA1, CAPZA2, CAPZB, CAT, CBX3, CCT2, CCT3, CCT5, CD14, CD36, CD47, CDC37, CDC42, CES1, CFL1, CFL2, CKAP4, CLIC1, CLTC, CLTCL1, CLU, CNDP2, COMT, COPB2, CORO1A, CORO1C, COTL1, CS, CSTB, CTSB, CTSD, CTSG, CTSS, CTSZ, CYB5R3, CYRIB, DBNL, DDOST, DDX17, DDX5, DECR1, DES, DIAPH1, DNM1L, DPYSL2, ECH1, ECHS1, ECPAS, EEF1A1, EEF1A2, EEF1G, EEF2, EFHD1, EFHD2, EHD3, EIF4A1, EIF4A2, EIF4A3, EIF4H, EIF6, ENO1, ENO2, ENO3, EPX, ERO1A, ERP29, ESD, ETFA, ETHE1, EZR, F13A1, FABP5, FBP1, FCN1, FERMT3, FGA, FGB, FGG, FLII, FLNA, FLNB, FUS, G6PD, GAPDH, GDI1, GDI2, GLIPR2, GLUD1, GLUD2, GMFB, GMFG, GNAI1, GNAI2, GNAI3, GNAO1, GNAQ, GNAS, GNB1, GNB2, GPD2, GPI, GPX1, GRN, GSN, GSTK1, GSTP1, H1-1, H1-2, H1-3, H1-4, H1-5, H1-6, H2AC1, H2AC11, H2AC12, H2AC19, H2AC20, H2AC21, H2AC25, H2AC4, H2AC6, H2AC7, H2AJ, H2AX, H2AZ1, H2AZ2, H2BC1, H2BC11, H2BC12, H2BC13, H2BC14, H2BC15, H2BC17, H2BC18, H2BC21, H2BC26, H2BC3, H2BC5, H2BC9, H3-3B, H3-4, H3C15, H3C3, H4C8, HADHA, HADHB, HBA1, HBB, HBD, HK1, HK3, HLA-A, HLA-B, HLA-C, HLA-DRB5, HMGB1, HMGB2, HNRNPA1, HNRNPA1L2, HNRNPA2B1, HNRNPAB, HNRNPC, HNRNPD, HNRNPF, HNRNPH1, HNRNPH2, HNRNPH3, HNRNPK, HNRNPL, HNRNPR, HNRNPU, HNRNPUL2, HSD17B10, HSD17B4, HSP90AA1, HSP90AB1, HSP90B1, HSPA1A, HSPA1L, HSPA2, HSPA4, HSPA5, HSPA6, HSPA8, HSPA9, HSPD1, HSPE1, IDH1, IDH2, IFI30, IGBP1, ILF2, ILK, IMMT, INA, IQGAP1, ITGA2B, ITGAM, ITGB1, ITGB2, ITGB3, KCTD12, KPNB1, KRT1, KRT10, KRT14, KRT15, KRT16, KRT2, KRT31, KRT7, KRT8, KRT84, KRT9, LAMP1, LAP3, LASP1, LBR, LCP1, LDHA, LDHAL6A, LDHB, LDHC, LGALS1, LGALS3, LIMS1, LMNB1, LMNB2, LSP1, LTA4H, LYN, LYZ, MACROH2A1, MAPRE1, MARCKS, MDH1, MDH2, MNDA, MPO, MSN, MVP, MYH10, MYH11, MYH14, MYH9, MYL6, MYL6B, MYL9, MYO1E, MYO1F, NAGK, NAP1L1, NAPA, NCF1, NCF2, NEFH, NEFL, NEFM, NME1, NME2, NNT, NPC2, NPM1, NUCB1, NUCLEOLIN, OSTF1, P4HB, PABPC1, PARK7, PCBP1, PCBP2, PCBP3, PCMT1, PCNA, PDCD6IP, PDIA3, PDIA4, PDIA6, PDXK, PEBP1, PECAM1, PFKP, PFN1, PGAM1, PGAM2, PGAM4, PGD, PGK1, PGK2, PGLS, PGM1, PGM2, PHB1, PHB2, PLEK, PLS1, PLS3, POTEE, POTEF, PPIA, PPIAL4A, PPIB, PPP1CA, PPP1CB, PPP1CC, PPP1R7, PPP2R1A, PRDX1, PRDX3, PRDX4, PRDX5, PRDX6, PRKAR1A, PRKCB, PRKCSH, PROS1, PRPH, PRTN3, PSAP, PSMA4, PSMA5, PSMA6, PSMA7, PSMB1, PSMB4, PSMC3, PSTPIP1, PTGES3, PTMA, PTPN6, PTPRC, PTPRJ, PYCARD, PYGB, RAB10, RAB11A, RAB11B, RAB13, RAB14, RAB15, RAB1A, RAB1B, RAB27B, RAB2A, RAB35, RAB3A, RAB3B, RAB3C, RAB3D, RAB7A, RAB8A, RAB8B, RAC1, RAC2, RAC3, RACK1, RAN, RAP1A, RAP1B, RAP2B, RDX, RHOA, RHOC, RHOG, RNASE3, RNH1, RNPEP, RPL30, RPLP0, RPLP2, RPN1, RPN2, RPSA, RSU1, RTN4, S100A11, S100A6, S100A8, S100A9, SAE1, SAMHD1, SERPINA1, SERPINB1, SERPINB10, SERPINB8, SET, SFN, SFPQ, SH3BGRL, SH3BGRL3, SLC25A3, SLC25A5, SLC2A14, SLC2A3, SND1, SOD2, STAT1, STIP1, STOM, STXBP2, SUB1, SURF4, SYNCRIP, TAF15, TAGLN2, TALDO1, TAP1, TBXAS1, THBS1, TIMP1, TKT, TLN1, TMED9, TMOD3, TMPO, TMSB4X, TMT1A, TPI1, TPM1, TPM2, TPM3, TPM4, TPP1, TSPO, TUBA1A, TUBA1B, TUBA1C, TUBA3C, TUBA4A, TUBA8, TUBAL3, TUBB, TUBB1, TUBB2A, TUBB2B, TUBB3, TUBB6, TUFM, TWF2, TXN, TYMP, UBA1, UBA52, UBB, UBE2N, UNC13D, UQCRC1, UQCRC2, USP5, VASP, VCL, VCP, VDAC1, VDAC2, VDAC3, VIM, WARS1, WDR1, XPNPEP1, XRCC5, XRCC6, YES1, YWHAB, YWHAE, YWHAG, YWHAH, YWHAQ, YWHAZ, ZYX

Column: 13238_2016_Article_342.nxml--Unnamed_0
Caption: diseases closely related to the physiology and pathology of monocytes are presented in Table **3**  Five representative diseases and the involved genes related to monocytesHLA-AHLA-BHLA-CCATENO1GSTP1SOD2ACTG1ANXA1ANXA2ANXA4ATICCD14CDC42HLA-DRB5HSPD1IDH2ITGB2LGALS3MPOMVPNME1PLEKPRTN3PSMA4PSMA5PTPRCRANS100A8SERPINA1TAP1VIM
Genes (32): ACTG1, ANXA1, ANXA2, ANXA4, ATIC, CAT, CD14, CDC42, ENO1, GSTP1, HLA-A, HLA-B, HLA-C, HLA-DRB5, HSPD1, IDH2, ITGB2, LGALS3, MPO, MVP, NME1, PLEK, PRTN3, PSMA4, PSMA5, PTPRC, RAN, S100A8, SERPINA1, SOD2, TAP1, VIM

Column: 13238_2016_342_MOESM3_ESM.xlsx-Sheet1-Gene_ID
Caption: Supplementary material 3 (XLSX 201 kb)
Genes (1779): A1BG, A2M, AARS1, ABCE1, ABCF1, ABHD14B, ABI3BP, ABRACL, ACAA1, ACAA2, ACAD9, ACADM, ACADVL, ACAN, ACAP1, ACAP2, ACAT1, ACIN1, ACLY, ACO2, ACSL1, ACSL4, ACSS2, ACTA1, ACTA2, ACTB, ACTC1, ACTG1, ACTN1, ACTN2, ACTN3, ACTN4, ACTR1A, ACTR1B, ACTR2, ACTR3, ACTR3B, ACTR3C, ADA2, ADAM10, ADAR, ADD1, ADD3, ADH5, ADK, ADPGK, ADPRS, ADSL, ADSS2, AFG3L2, AFM, AGFG1, AGPS, AGT, AGTRAP, AHCY, AHCYL1, AHNAK, AHSG, AIF1, AIFM1, AIMP2, AKAP13, AKR7A2, AKR7L, ALB, ALDH16A1, ALDH1A1, ALDH1B1, ALDH2, ALDH3B1, ALDH4A1, ALDH6A1, ALDH9A1, ALDOA, ALDOC, ALOX12, ALOX5, ALOX5AP, ALYREF, AMBP, AMPD2, ANKFY1, ANP32A, ANP32B, ANP32E, ANPEP, ANXA1, ANXA11, ANXA2, ANXA4, ANXA5, ANXA6, ANXA7, AP1B1, AP1G1, AP1G2, AP1M1, AP2A1, AP2A2, AP2B1, AP3B1, AP3D1, APAF1, APBB1IP, APCS, APEH, APEX1, API5, APMAP, APOA1, APOA2, APOA4, APOB, APOBR, APOC2, APOD, APOE, APRT, AQP4, ARAP1, ARCN1, ARF1, ARF3, ARF4, ARF5, ARF6, ARFGEF1, ARFIP1, ARHGAP1, ARHGAP17, ARHGAP25, ARHGAP30, ARHGAP4, ARHGAP45, ARHGDIA, ARHGDIB, ARHGEF1, ARHGEF2, ARHGEF6, ARID1A, ARID2, ARL6IP5, ARL8A, ARL8B, ARPC1A, ARPC1B, ARPC2, ARPC3, ARPC4, ARPC4-TTLL3, ARPC5, ARRB2, ASAH1, ATAD3A, ATG3, ATG7, ATIC, ATL3, ATM, ATP11A, ATP12A, ATP1A1, ATP1A2, ATP1A3, ATP1B3, ATP2A1, ATP2A2, ATP2A3, ATP2B4, ATP4A, ATP5F1A, ATP5F1B, ATP5MF, ATP5PB, ATP5PF, ATP5PO, ATP6AP1, ATP6V0A1, ATP6V0D1, ATP6V1A, ATP6V1B1, ATP6V1B2, ATP6V1C1, ATP6V1H, ATRN, ATXN2L, AZGP1, AZU1, B2M, BAG6, BANF1, BAX, BAZ1B, BCAP31, BCL2L13, BCLAF1, BIN2, BLK, BLVRB, BRD4, BSG, BST1, BTD, BTK, C1QB, C1QBP, C1QC, C1R, C1RL, C1S, C2, C4A, C4B, C5, C6, CA2, CALD1, CAND1, CANX, CAP1, CAPG, CAPN1, CAPN14, CAPN2, CAPNS1, CAPZA1, CAPZA2, CAPZB, CARS1, CASP1, CAST, CAT, CAVIN2, CBL, CCAR1, CCAR2, CCDC22, CCDC88A, CCDC88B, CCDC93, CCT2, CCT3, CCT4, CCT5, CCT6A, CCT6B, CCT7, CCT8, CD14, CD163, CD180, CD300A, CD36, CD44, CD47, CD53, CD55, CD63, CD74, CD84, CD9, CD93, CDC37, CDC42, CDC5L, CDK1, CDK11A, CDK11B, CDK13, CDK14, CDK15, CDK16, CDK18, CDK2, CDK20, CDK4, CDK5, CDK5RAP3, CDK9, CERT1, CES1, CFD, CFH, CFHR2, CFI, CFL1, CHD4, CHI3L1, CHKB, CHORDC1, CKAP4, CKAP5, CLASP2, CLEC12A, CLEC3B, CLIC1, CLIC4, CLINT1, CLIP1, CLTC, CLTCL1, CLU, CMPK1, CNDP1, CNDP2, CNN2, CNOT1, COL1A1, COL3A1, COL6A3, COLGALT1, COMP, COMT, COPA, COPB1, COPB2, COPE, COPG1, COPG2, COPS2, COPS3, COPS4, COPZ1, CORO1A, CORO1B, CORO1C, CORO7, CORO7-PAM16, COTL1, COX4I1, COX5A, COX5B, COX6B1, CP, CPB2, CPN1, CPN2, CPNE1, CPNE2, CPPED1, CPSF1, CPT1A, CPT2, CPVL, CREBBP, CRKL, CRLF3, CRMP1, CRTAC1, CS, CSE1L, CSK, CSNK2A2, CSNK2A3, CSTB, CTBP1, CTSB, CTSC, CTSD, CTSG, CTSH, CTSS, CTSZ, CUL1, CUL3, CUL4A, CUL4B, CYB5R3, CYBA, CYBB, CYC1, CYCS, CYFIP1, CYFIP2, CYRIA, CYRIB, DAD1, DBI, DBNL, DCK, DCPS, DCT, DCTN1, DCTN2, DDB1, DDI2, DDOST, DDT, DDTL, DDX1, DDX39A, DDX39B, DDX3X, DDX3Y, DDX42, DDX46, DDX5, DDX6, DECR1, DEF6, DEFA1, DEK, DERA, DES, DHX9, DIAPH1, DIAPH2, DLD, DLST, DMAP1, DMXL2, DNAH3, DNAJB11, DNAJC13, DNAJC7, DNAJC8, DNM1L, DNM2, DOCK10, DOCK11, DOCK2, DOCK8, DOK1, DOK3, DPP3, DPP7, DPYD, DPYSL2, DRC8, DTYMK, DUSP3, DUT, DYNC1H1, DYNC1LI1, DYNLL1, DYNLL2, DYSF, ECH1, ECHDC1, ECHS1, ECM1, ECPAS, EDC4, EEA1, EEF1A1, EEF1A2, EEF1B2, EEF1D, EEF1G, EEF2, EFEMP1, EFHD1, EFHD2, EFTUD2, EHBP1L1, EHD1, EHD4, EIF2A, EIF2S1, EIF2S2, EIF2S3, EIF3A, EIF3CL, EIF3D, EIF3E, EIF3F, EIF3H, EIF3I, EIF3J, EIF3K, EIF3L, EIF4A1, EIF4B, EIF4G1, EIF4G2, EIF4H, EIF5, EIF5A, EIF5A2, EIF6, ELANE, ELMO1, ELMO2, EMC1, ENDOD1, ENO1, ENO2, ENO3, EP300, EPPK1, EPRS1, EPS15, EPS15L1, EPX, ERAP1, ERLIN1, ERLIN2, ERMP1, ERO1A, ERP29, ERP44, ESD, ESYT1, ESYT2, ETF1, ETFB, ETFDH, ETHE1, EVI2B, EXOC2, EXOC4, EXOSC10, EZR, F11R, F12, F13A1, F2, F7, F9, FAH, FAM114A2, FAM120A, FARSA, FARSB, FASN, FBL, FBP1, FCGR1A, FCN1, FCN3, FDPS, FEN1, FERMT3, FES, FGA, FGB, FGD2, FGFR1, FGFR2, FGFR3, FGFR4, FGR, FH, FKBP15, FKBP1A, FKBP3, FKBP4, FKBP5, FLII, FLNA, FLNB, FLNC, FLOT1, FLOT2, FMNL1, FN1, FNBP1, FPR1, FPR2, FSD1L, FSTL1, FTH1, FTL, FUBP1, FUS, G3BP1, G6PD, GAA, GAK, GALK1, GALNT2, GANAB, GAPDH, GART, GBE1, GBF1, GBP1, GBP2, GC, GCA, GCN1, GDI2, GET3, GFAP, GHITM, GLB1, GLG1, GLIPR2, GLO1, GLOD4, GLTP, GLUD1, GLUD2, GLYR1, GM2A, GMDS, GMFB, GMIP, GMPS, GNA12, GNA13, GNAI1, GNAI2, GNAI3, GNAL, GNAO1, GNAQ, GNAS, GNAT1, GNAT2, GNB1, GNB2, GNB4, GNPDA1, GNS, GOLGB1, GOT2, GP1BA, GP1BB, GP5, GPD2, GPI, GPX1, GPX3, GPX4, GRB2, GRHPR, GRIPAP1, GRK2, GRK3, GRN, GSN, GSR, GSS, GSTK1, GSTM1, GSTM4, GSTO1, GSTP1, GTF2I, GUSB, GYG1, H1-1, H1-2, H1-4, H1-5, H2AC14, H2AC15, H2AC16, H2AC17, H2AC18, H2AC19, H2AC20, H2AC21, H2AC25, H2AJ, H2AX, H2AZ1, H2AZ2, H2BC1, H2BC11, H2BC12, H2BC12L, H2BC14, H2BC17, H2BC18, H2BC21, H2BC26, H2BC3, H2BC5, H2BC9, H3-3A, H3-3B, H3-4, H3-5, H3C1, H3C10, H3C12, H3C14, H3C15, H3C2, H3C3, H3C4, H3C7, H3C8, H4C1, H4C13, H4C14, H4C16, H4C2, H4C3, H4C4, H4C5, H6PD, HABP2, HADH, HADHA, HADHB, HARS1, HBA2, HBB, HBD, HBE1, HBG1, HBG2, HCFC1, HCK, HCLS1, HDAC1, HDAC2, HDGF, HDHD5, HDLBP, HEBP2, HEXA, HEXB, HFE, HK1, HK2, HLA-A, HLA-B, HLA-C, HLA-DRA, HLA-DRB1, HLA-DRB3, HLA-DRB5, HLA-E, HLA-F, HLA-G, HM13, HMGB1, HMGB2, HMOX1, HNRNPA1L2, HNRNPA2B1, HNRNPA3, HNRNPC, HNRNPCL1, HNRNPD, HNRNPDL, HNRNPH1, HNRNPH3, HNRNPK, HNRNPL, HNRNPM, HNRNPR, HNRNPU, HNRNPUL1, HOOK3, HP, HRG, HSP90AA1, HSP90AB1, HSP90B1, HSPA1A, HSPA1B, HSPA1L, HSPA2, HSPA4, HSPA5, HSPA6, HSPA8, HSPA9, HSPB1, HSPD1, HSPE1, HSPH1, HTT, HUWE1, HVCN1, HYOU1, IAH1, IARS1, IARS2, ICAM2, ICAM3, IDE, IDH1, IDH2, IDH3B, IFI30, IGF2R, IGFALS, IGK, IGL, IKBKB, IL16, ILF2, ILF3, ILK, IMMT, IMPDH1, IMPDH2, INA, INF2, INPP5D, INTS3, IPO5, IPO7, IPO9, IQGAP1, IQGAP2, IRF2BP2, ITGA2, ITGA2B, ITGA5, ITGA6, ITGAD, ITGAL, ITGAM, ITGAX, ITGB1, ITGB2, ITGB3, ITGB7, ITIH1, ITIH2, ITIH3, ITIH4, JAG2, KARS1, KCNAB2, KCTD12, KCTD16, KCTD8, KHDRBS1, KHSRP, KIF5B, KLC1, KNG1, KPNA4, KPNB1, KRAS, KRT12, KRT13, KRT14, KRT15, KRT16, KRT17, KRT2, KRT25, KRT27, KRT28, KRT3, KRT31, KRT32, KRT33B, KRT36, KRT37, KRT4, KRT5, KRT6A, KRT6B, KRT6C, KRT7, KRT73, KRT74, KRT75, KRT76, KRT77, KRT78, KRT81, KRT83, KRT85, KRT86, KRT9, KTN1, KYNU, LAMP1, LAP3, LARS1, LASP1, LBP, LBR, LCK, LCP1, LCP2, LDHA, LDHAL6A, LDHAL6B, LDHB, LDHC, LGALS1, LGALS3, LGALS3BP, LGALS9, LGALS9B, LGALS9C, LILRA2, LILRA3, LILRA6, LILRB1, LILRB2, LILRB3, LIMS1, LMAN1, LMAN2, LMNB1, LMNB2, LNPEP, LONP1, LPCAT2, LPCAT3, LRCH4, LRG1, LRP1, LRPAP1, LRPPRC, LRRC25, LRRC47, LRRC59, LRRFIP1, LRRK2, LSP1, LTA4H, LTB4R, LTBP1, LTF, LUC7L2, LUM, LY75, LY75-CD302, LYN, LYPLA1, LYST, LYZ, MACF1, MACROH2A1, MAGOH, MAGOHB, MAK, MAN2B1, MAOB, MAP1S, MAP2K1, MAP2K3, MAP4, MAPK14, MAPK3, MAPRE1, MARCKS, MATR3, MBNL1, MBOAT7, MCCC2, MCM2, MIA2, MNDA, MOB1A, MOB1B, MOGS, MOSPD2, MPDU1, MPEG1, MPO, MPST, MSN, MST1, MT-CO2, MTA2, MTAP, MTCH2, MTDH, MTHFD1, MTPN, MTREX, MVP, MYADM, MYB, MYCBP2, MYH1, MYH10, MYH11, MYH14, MYH9, MYL6, MYL6B, MYL9, MYO18A, MYO1E, MYO1F, MYO5A, MYO9B, MYOF, NAA15, NAGK, NAIP, NAMPT, NANS, NAP1L1, NAP1L4, NAPA, NAPRT, NARS1, NASP, NBEAL2, NCF1, NCKAP1L, NCLN, NCSTN, NDRG1, NDUFA10, NDUFA9, NDUFB9, NDUFS1, NDUFS2, NDUFS3, NDUFV1, NDUFV2, NDUFV3, NECAP2, NEFH, NEFL, NEFM, NEK9, NF2, NHERF1, NIBAN1, NIBAN2, NID1, NIPBL, NIPSNAP2, NIPSNAP3A, NIT2, NME1, NME2, NMI, NMT1, NNT, NOMO1, NONO, NOP56, NOP58, NOX1, NOX3, NPC2, NPEPPS, NPM1, NPTN, NRDC, NRM, NSF, NSFL1C, NUCB1, NUCB2, NUCLEOLIN, NUDC, NUMA1, NUMB, NUP133, NUP155, NUP160, NUP205, NUP210, NUP50, NUP62, NUP93, NUP98, OGDH, OGFR, OGT, OLA1, OPA1, ORM1, ORM2, OSBP, OSBPL8, OSTF1, OTUB1, OTULINL, P4HB, PA2G4, PABPC1, PABPC3, PABPC4, PABPN1, PACSIN2, PADI2, PADI4, PAFAH1B1, PAFAH1B2, PAICS, PAK2, PAPSS1, PARK7, PARP1, PARP14, PARVB, PARVG, PCBP1, PCBP2, PCBP3, PCK2, PCMT1, PCNA, PCOLCE, PCYT1A, PDCD4, PDCD5, PDCD6, PDCD6IP, PDHA1, PDHB, PDIA3, PDIA4, PDLIM1, PDP1, PDPR, PDS5A, PDS5B, PDXK, PEBP1, PECAM1, PELP1, PEPD, PEX11B, PF4, PF4V1, PFAS, PFKL, PFKP, PFN1, PGAM2, PGD, PGK1, PGK2, PGM1, PGM2, PGRMC2, PHB1, PHB2, PHGDH, PICALM, PIK3R1, PITPNA, PITPNB, PKM, PKN1, PLAA, PLAUR, PLBD1, PLCG2, PLEC, PLEK, PLEKHO2, PLG, PLIN3, PLPBP, PLRG1, PLS1, PLS3, PLTP, PLXNB2, PML, PMPCB, PNN, PNP, POLR2A, POLR2B, POR, POTEE, POTEF, POTEI, POTEJ, PPA1, PPA2, PPIA, PPIAL4A, PPIAL4C, PPIAL4D, PPIAL4E, PPIAL4G, PPIB, PPM1B, PPM1F, PPM1G, PPOX, PPP1CA, PPP1CB, PPP1CC, PPP1R12A, PPP1R18, PPP1R8, PPP1R9B, PPP2CA, PPP2CB, PPP2R1A, PPP2R2A, PPP2R5A, PPP3CA, PPP3CB, PPP4C, PPP6C, PPP6R1, PPP6R3, PPT1, PRDX1, PRDX2, PRDX3, PRDX4, PRDX5, PRDX6, PREP, PREX1, PRG3, PRG4, PRKACA, PRKACB, PRKAR1A, PRKCA, PRKCD, PRKCSH, PRKDC, PRMT1, PROS1, PRPF19, PRPF40A, PRPF6, PRPF8, PRSS2, PRSS3, PSAP, PSMA1, PSMA4, PSMA5, PSMA6, PSMA7, PSMA8, PSMB1, PSMB10, PSMB2, PSMB8, PSMB9, PSMC1, PSMC2, PSMC4, PSMC5, PSMC6, PSMD1, PSMD11, PSMD13, PSMD2, PSMD3, PSMD4, PSMD5, PSMD6, PSME2, PSME3, PSPC1, PTBP1, PTBP3, PTDSS1, PTGES3, PTGS1, PTK2B, PTMA, PTPA, PTPN1, PTPN11, PTPN12, PTPN6, PTPRB, PTPRC, PTPRE, PTPRJ, PUF60, PXN, PYCARD, PYGB, PYGL, PZP, QKI, QSOX1, RAB10, RAB11A, RAB11FIP1, RAB13, RAB15, RAB18, RAB1A, RAB1B, RAB21, RAB27A, RAB27B, RAB2A, RAB2B, RAB30, RAB35, RAB37, RAB39B, RAB3A, RAB3B, RAB3D, RAB3GAP1, RAB3GAP2, RAB43, RAB44, RAB4A, RAB4B, RAB5A, RAB5B, RAB5C, RAB6A, RAB7A, RAB8A, RAB8B, RAC1, RAC2, RAC3, RACK1, RAD21, RAD23B, RAD50, RALY, RAN, RANBP1, RANBP2, RANGAP1, RAP1A, RAP1B, RAP1GDS1, RAP2A, RAP2B, RARS1, RASSF2, RBBP4, RBBP7, RBM14, RBM25, RBMX, RBP4, RCC1, RCC2, RCSD1, RDH11, RDX, RECQL, REEP5, REL, RER1, RGPD1, RGPD2, RGPD4, RGPD5, RGPD6, RGPD8, RHOA, RHOG, RIN3, RNASE3, RNASET2, RNF213, RNF40, RNPEP, ROCK1, ROCK2, RPA1, RPA2, RPL10, RPL13A, RPL17, RPL18, RPL26L1, RPL27, RPL4, RPL5, RPL6, RPL7A, RPLP0, RPLP1, RPLP2, RPN1, RPN2, RPS13, RPS14, RPS15A, RPS17, RPS18, RPS2, RPS27A, RPS3, RPS3A, RPS4X, RPS6, RPS6KA1, RPS6KA3, RPS8, RPS9, RPSA, RRBP1, RRP12, RSU1, RTN3, RTN4, RUFY1, RUVBL1, RUVBL2, S100A10, S100A12, S100A4, S100A6, S100A8, S100A9, SAA2-SAA4, SAA4, SACM1L, SAE1, SAFB, SAFB2, SAMD9, SAMHD1, SAMM50, SAR1A, SAR1B, SARNP, SART3, SASH3, SCAF11, SCAMP2, SCAMP3, SCLT1, SCP2, SDHA, SDHB, SEC11A, SEC13, SEC16A, SEC23A, SEC23B, SEC23IP, SEC24C, SEC31A, SEC61A1, SELP, SEPHS1, SERBP1, SERPINA1, SERPINA3, SERPINA5, SERPINA6, SERPINA7, SERPINB1, SERPINB10, SERPINB2, SERPINB3, SERPINB4, SERPINB6, SERPINB8, SERPINB9, SERPINC1, SERPIND1, SERPINF2, SERPING1, SERPINI2, SET, SETD3, SF1, SF3A1, SF3A3, SF3B3, SF3B5, SFN, SFPQ, SFXN1, SGSH, SH3BGRL3, SH3BP1, SH3GLB1, SH3KBP1, SHBG, SHMT2, SHTN1, SIGLEC9, SIRPA, SIRPB1, SKAP2, SKI, SKP1, SLC12A9, SLC25A1, SLC25A11, SLC25A12, SLC25A13, SLC25A20, SLC25A24, SLC25A3, SLC25A4, SLC25A5, SLC25A6, SLC27A3, SLC2A1, SLC2A14, SLC2A3, SLC3A2, SLC44A1, SLFNL1, SMARCA2, SMARCA5, SMARCC1, SMARCC2, SMC1A, SMC3, SMCHD1, SMU1, SND1, SNRNP200, SNRNP70, SNRPA1, SNX1, SNX17, SNX2, SNX27, SNX3, SNX5, SNX6, SOAT1, SOD1, SOD2, SON, SORD, SORL1, SORT1, SPAG9, SPARC, SPCS2, SPG21, SPN, SPPL2A, SPTAN1, SPTBN1, SPTBN4, SPTLC1, SQOR, SRC, SRI, SRM, SRP68, SRPRB, SRRM2, SRRT, SRSF1, SRSF11, SRSF2, SRSF3, SRSF4, SRSF6, SRSF7, SSB, SSBP1, SSR4, SSRP1, STAB1, STAG2, STAT1, STAT2, STAT3, STAT5A, STAT6, STIM1, STING1, STIP1, STK10, STK24, STK3, STK38, STK4, STMN1, STOM, STRAP, STRN, STT3A, STT3B, STX7, STXBP2, SUB1, SUCLA2, SUCLG1, SUCLG2, SUGT1, SULT1A1, SULT1A2, SULT1A3, SULT1A4, SUN2, SUPT16H, SUPT5H, SURF4, SWAP70, SYK, SYNCRIP, SYNE1, SYNE3, SYNGR2, SYPL1, TAOK3, TAP1, TAP2, TAPBP, TARS1, TBC1D2, TBC1D21, TBC1D5, TBCA, TBK1, TBXAS1, TCERG1, TCIRG1, TCP1, TECR, TES, TGFB1, THBS1, THBS2, THBS3, THBS4, THOC2, THRAP3, TKFC, TKT, TLN1, TLN2, TLR2, TLR8, TM9SF2, TM9SF3, TM9SF4, TMCO1, TMED10, TMED4, TMED7, TMED7-TICAM2, TMED9, TMEM109, TMEM205, TMEM33, TMEM43, TMOD3, TMPO, TMPRSS13, TMSB10, TMSB4X, TMX1, TNC, TNFAIP2, TNPO1, TOM1, TOP2B, TOPBP1, TOR1AIP1, TPD52L2, TPI1, TPM1, TPM2, TPM3, TPM4, TPR, TPT1, TRA2B, TRAF3IP3, TREML1, TRIM21, TRIM25, TRIM28, TRIP12, TRRAP, TSN, TSPO, TST, TTLL12, TTLL3, TTR, TUBA1A, TUBA1B, TUBA1C, TUBA3C, TUBA3D, TUBA3E, TUBA4A, TUBA8, TUBAL3, TUBB, TUBB1, TUBB2A, TUBB2B, TUBB3, TUBB4A, TUBB4B, TUBB6, TUBB8, TXNDC5, TXNRD1, TXNRD2, TYMP, U2AF2, U2SURP, UBA1, UBA2, UBA52, UBB, UBC, UBE2I, UBE2K, UBE2M, UBE2N, UBE2V1, UBE4A, UBQLN1, UBR4, UCHL3, UCHL5, UGGT1, UGP2, UNC13D, UPF1, UQCRB, UQCRC1, UQCRH, USP14, USP15, USP4, USP5, USP7, USP9X, USP9Y, UTRN, VAC14, VAMP7, VAMP8, VAPA, VARS1, VAT1, VAV1, VCAN, VCL, VCP, VCPIP1, VDAC1, VDAC2, VDAC3, VIM, VPS13C, VPS16, VPS18, VPS26A, VPS26C, VPS35, VPS36, VPS39, VPS4A, VPS4B, VPS50, VTA1, VTN, WARS1, WASHC2C, WASHC5, WDFY4, WDR1, WIPF1, WNT9B, XPNPEP1, XPO1, XPOT, XRCC6, XRN2, YARS1, YBX1, YES1, YKT6, YLPM1, YWHAB, YWHAE, YWHAG, YWHAH, YWHAQ, YWHAZ, ZC3HAV1, ZMPSTE24
